Paper: PMC11121582
Source: Rummagene, which extracts columns of genes from supplementary tables. Genes are given as human symbols even where the study used another organism, and not in the table's order.

Column: foods-13-01539.nxml-Table_1-Group
Genes (5): CTSG, LIAS, MAP3K14, MGAM, TGM1
